Source: Rummagene, which extracts columns of genes from supplementary tables. Genes are given as human symbols even where the study used another organism, and not in the table's order.

Genes (98): AGT, AKAP12, APOH, AREG, ATF3, BCAR3, BIRC3, BMAL2, BPIFA1, C16orf89, CACNA2D2, CAPN13, CD109, CD1A, CD207, CDA, CDH3, CLMP, CSF2, CXCL17, CXCL5, CYP24A1, CYP2B6, DCBLD2, DUSP5, EDN2, EPHA2, FCER1A, FGFBP1, FLNC, FOSB, FOSL1, FSCN1, G0S2, GFPT2, GGTLC1, GJB3, GPR87, GSTA1, HAS2, HP, HSPA6, IL6, KLHDC7B, KLK11, KRT17, LAMA3, LAMC2, LOXL2, LYPD3, MAFK, MELTF, MET, MFSD6L, MS4A15, MSMB, MT1A, MT1M, MT2A, NR4A1, NR4A2, NR4A3, OR2I1, ORM2, PCDH7, PCP4, PCP4L1, PEBP4, PGC, PI3, PLA2G1B, PLAU, PTN, RARRES1, RGS2, RHOV, S100A8, SACK1A, SCGB1A1, SCGB3A1, SCNN1B, SCUBE2, SELENBP1, SERPINE1, SFTPC, SFTPD, SLC2A3, SLCO4A1, SLPI, SMOX, SNAI2, SNCG, SPHK1, STC1, TDRD10, TNS4, VEGFC, VSIG2
Column: 12935_2024_3382_MOESM16_ESM.xlsx-Table_S2-Supplementary_Table_S2_Univariate-Cox_regression_of_DUSP5-originated_DEGs_in_TCGA

Paper: PMC11177384
